Paper: PMC9800216
Gene lists read by software from the paper's tables and supplementary files (Rummagene). Names were converted to human gene symbols, whatever the organism studied; row order is not kept.

Column: cjh-43-06-517.nxml--基因
Caption: 家系中共有5名成员存在血液系统疾病（图4）。患者母亲（Ⅱ3）为该家系先证者，于1990年产前检查检发现“血小板减低”，此后反复全身皮肤瘀斑30余年，2013年人流手术时输注血小板治疗，48岁死于“FPD-MDS/AML”。患者（Ⅲ2）2006年被诊断为急性单核细胞白血病，治疗1个疗程后因其父母自认治愈未再复查随诊，直至此次发病。外公（Ⅰ1）30多岁时曾反复发生自发性皮肤片状青紫，于武汉协和医院诊断为“AML”，55岁死于该病。舅舅（Ⅱ2）间断全身皮肤瘀斑10余年，2017年因家族史筛查血常规发现血小板减少，门诊随访血小板计数为（70～90）×109/L；2017年患者表妹（Ⅲ1）因家族史筛查血常规亦提示血小板减少，门诊随访血小板计数（80～100）×109/L，目前尚无其他显性临床症状。患者（Ⅲ2）及其母亲（Ⅱ3）、表妹（Ⅲ1）行血液肿瘤全外显子基因测序，均检出RUNX1基因第6号外显子错义突变c.562A>C，p.Thr188Pro，NM_001754，经验证均为胚系来源（**表1**  家族性血小板疾病（FPD）伴急性髓系白血病（AML）患者及2名家族成员的RUNX1基因二代测序结果RUNX1NRASCEBPATET2KIT
Genes (5): KIT, NRAS, RUNX1, TET2, CEBPA
